Paper: PMC11621888
Source: Rummagene, which extracts columns of genes from supplementary tables. Genes are given as human symbols even where the study used another organism, and not in the table's order.

Column: tp-13-11-2088-supplementary.pdf-0-Unnamed_0
Genes (39): AKR1C4 ARMC5 BBS1 BCOR BUB1B CDKN1C CYP11A1 DCAF17 DMRT1 EIF2B4 FAM20A FIG4 FSHB GNAS GRIP1 HFM1 HOXB2 HSD17B3 INPP5E KDM6A LAMC1 LHX4 MC2R MKRN3 NEK1 NSDHL PCSK1 PEX6 POR PSMC3IP REN RSPO1 SETBP1 SOX10 STAG3 TACR3 TMEM67 URB1 WNT7A
